Paper: PMC8758507
Gene lists read by software from the paper's tables and supplementary files (Rummagene). Names were converted to human gene symbols, whatever the organism studied; row order is not kept.

Column: cd-21-0369_table_s7_suppst7.xlsx-H358-Target; cd-21-0369_table_s7_suppst7.xlsx-H1373-Target; cd-21-0369_table_s7_suppst7.xlsx-H2122-Target; cd-21-0369_table_s7_suppst7.xlsx-CALU1-Target; cd-21-0369_table_s7_suppst7.xlsx-H23-Target; and 4 more
Caption: Table S7  Click here for additional data file
Genes (6): CXCL1, CXCL2, CXCL3, CXCL5, CXCL6, GAPDH
